Paper: PMC10560028
Source: Rummagene, which extracts columns of genes from supplementary tables. Genes are given as human symbols even where the study used another organism, and not in the table's order.

Column: main.nxml--Identified_genes; mmc2.xlsx-Table_S2-id; mmc3.xlsx-Table_S3-Gene
Caption: metabolism [23]. In recent years, studies have started supporting their roles in cancer pathology (**Table 2**)  The role of identified IRGs in cancer pathologyARNTLGSDMDIRX3N4BP2L1NUB1PARP11HAPLN3
Genes (7): HAPLN3 GSDMD IRX3 BMAL1 PARP11 N4BP2L1 NUB1

Column: mmc1.xlsx-Table_S1-Gene
Caption: Multimedia component 1
Genes (450): CD2 SLC27A2 PTGDR PDCD1 DOCK2 TNIP3 C4orf50 ARL11 CD8B FCRL5 HLA-DRB1 CIITA IFITM1 KLRK1 NUB1 TRIM22 IL18RAP GPR84 IDO1 N4BP2L1 IL12RB1 KLRD1 APBB1IP PTPN22 GPBAR1 CD27 PLEK SLFN14 RCSD1 IL15 ERAP1 MYBPC3 MAN1A1 EMB CCL8 JAKMIP1 ARHGEF6 LCK GBP5 CXCL9 PTPRC ZMYND15 ALOX5 GPR65 GPR141 KCNA3 TLR7 EBI3 UTS2R CD8A GBP3 PILRA RSAD2 PTPRE CDC42SE2 FCGR3A CD300LF EIF4E3 CASS4 GPR82 SAMD9L ARHGAP25 LAX1 DPYD PTGER2 ICOS SOD2 DDX60 CTSW PHF11 KMO SEMA4D CD40 HCST DENND3 RHOU CD33 CEACAM4 IKZF3 GCNT1 VNN2 TNFRSF18 PRF1 IL2RG HAVCR2 NR1H3 LAIR2 SIGLEC11 ADAMDEC1 GSDMD PARP11 KLRC1 TIPE2 GIMAP8 GZMH NFAM1 CD72 GALM CD1D ATP8B4 CXCR3 FCRL3 HSH2D IRF9 CD96 LILRB3 CD7 DDO CTLA4 PTPN7 CXCL13 PARVA GZMA SUCNR1 SPN TMEM97 XAF1 TLR4 FGD2 SEL1L3 ARID5A DOCK11 TNFAIP8 LILRB1 IL10 ACAP1 HLA-DMA KLRC4 TNFRSF9 SRGN UBD CLEC7A VAMP1 GGTA1 ARHGEF3 APOL6 PARP14 LTA ECEL1 LY75 SIRPG HLA-DOB HLA-DMB PTK2B SLC43A2 TMPRSS3 SIGLEC10 IFIH1 SH2D1B RASGRP1 BCL2L14 FCGR1A PARP15 HAPLN3 CCR2 GPR31 LMO2 IRF2 GIMAP1 TTC24 ITGAL PLCL2 WAS SAMHD1 CLEC12A CD69 C1QC ANKRD22 RGL4 BTN3A3 P2RY13 TRAF3IP3 HSD11B1 TBX21 APOBEC3G GNGT2 GPR174 FAM20A FGL2 IL15RA C1orf162 AKAP5 CLEC2D CD74 IFI44L RGS18 P2RY14 FLT3LG AMPD1 FCN1 SLFN12L CD200R1 TRAT1 CCL4 CLIC2 CD3E DHRS3 LST1 TMEM156 LILRB2 GCH1 NLRP6 GIMAP7 CCR5 GRIN3A CLEC4D GAB3 RIGI NOD2 CCL25 CASP5 REC8 FCGR2A NCKAP1L CCDC88B TRIM69 MYO1F SMTNL1 UBASH3A ZBP1 LAT2 GIMAP4 TMSB4X CYBB CD226 CD3D C1RL TSPAN32 TIGIT CASP8 IGSF6 ZNF831 CSF1 P2RY10 PIK3AP1 GPR34 IL21R BTN3A1 CD80 GIMAP2 SECTM1 CFB CCDC28A HLA-DPA1 PIK3R6 PIM2 SIRPD CD274 DDX60L SP140 CARD11 EAF2 HLA-DQA1 SIT1 NLRC3 MS4A4A DTX3L EVI2B ZBED2 CLEC2B ABCD2 TSHR MYO7A C11orf21 PSTPIP1 PYHIN1 CCL5 CMPK2 MS4A6A ARRDC5 FCRL6 IFNG AOAH FASLG ZNF683 APOBEC3D NLRC4 CD3G CLEC9A ARHGAP9 SAMD3 ZC3H12D IRF1 PATL2 CYTIP CFLAR RUFY4 C16orf54 P2RY6 TLR1 CD48 GLIPR1 CXCR6 ZNF80 CD247 HK3 RTN1 PDCD1LG2 ID2 BMAL1 SLA IL27 LAG3 TAGAP CXCL11 TLR8 C1QA ACY3 SLFN11 CXCL10 EVI2A ST8SIA4 DAPP1 NEUROG3 IFIT3 FPR2 MNDA GIMAP5 SNX20 SIRPB2 CRTAM BATF2 SP140L GMFG UBE2L6 LAP3 ACSL5 MLKL TBC1D10C GBP2 SLC8A1 PSD4 PARVG ADAM28 SSTR2 RASSF4 ZBTB32 CLEC4A RNF213 HIVEP3 HLA-DPB1 NCF1 LAIR1 ACRBP APOL3 PARP9 PIPOX IFNAR2 IL2RA UBA7 XIRP1 PRKCQ SLA2 JSRP1 PNOC DOK1 CYSLTR1 STAT4 BIRC3 STAC3 BIN2 CCNI2 PSMB9 CLEC10A SPATA13 SOCS1 IRX3 SAMSN1 IFIT2 STAT1 CLEC4E CD86 VAV1 TRAF1 NMI EPSTI1 KLHDC7B CD38 S1PR4 TLR2 IL18BP HAVCR1 P2RY12 RASAL3 CSNK1E IKZF1 TIMD4 KIAA0040 LCP2 SLAMF1 CYTH4 PARP12 GPR171 NCF4 GIMAP6 BTLA PTGER4 GBP4 ADORA2A DNAJC5B CD6 SLAMF6 LY9 CORO1A PLA2G2D TMEM150B XCL2 CD84 PIK3CG NKG7 HLA-DOA KIR2DL4 GZMK NLRC5 GPR18 RFFL TNFSF13B ICAM3 XCL1 LGALS9 IDO2 SUSD3 HCLS1 SPATC1 GPR183 TFEC SH2D1A HLA-DQB1 CCR8 IL10RA ASCL2 B2M CLEC6A JAK2 CEACAM21 GBP1 AIF1 INPP5D AIM2 CRIP1 CYLD DRAM1 KLRC2 RHOH ARHGAP15 CLNK ABCB1 HLA-DRB5 RNASE6 SLFN13
